Source: Rummagene, which extracts columns of genes from supplementary tables. Genes are given as human symbols even where the study used another organism, and not in the table's order.

Genes (53): DKK1 FOXO4 DAPK1 ING4 TGFB1 APC MARVELD1 ANAPC1 RASSF4 CEBPD RASSF1 RASSF8 FOXP1 ING2 MT1G FOXO3 CPNE7 GADD45A RASSF3 FOXA1 ING1 FOXA2 RASSF2 BRD7 BRCA2 FOXP3 GADD45B MXI1 DAPK3 BRCA1 BNIP3L DKK3 NF1 FOXC1 FOXO6 FOXO1 BLID TP63 NF2 RASSF5 CDKN1C DAPK2 RB1 PTEN CDKN2C TP73 BARD1 WIF1 DOK2 ING5 DOK1 AXIN1 FOXD3
Column: 12967_2024_5874_MOESM1_ESM.docx-2-Gene

Paper: PMC11577825
